Source: Rummagene, which extracts columns of genes from supplementary tables. Genes are given as human symbols even where the study used another organism, and not in the table's order.

Genes (9): GAPDH, CCNE1, CDK2, B2M, ETV1, CCNE2, ETV5, ETV4, EP300
Column: 41389_2021_357_MOESM9_ESM.docx-0-Gene
Caption: SYBR-green. Probes and primer sets used in this study are presented in Supplementary Table **2**  Supplementary Table 2

Genes (351): CXXC4, ZNF324, BHLHE40, LDLR, E2F5, DUSP1, SMAD7, REST, ZNF177, FOXP1, BMF, ZNF461, PRKAG2, BMP2K, LIFR, AMOT, PLPP3, DUSP6, ID2, CDC14A, GAB2, SRGAP1, SIPA1, PER2, ID1, ZNF112, ZNF571, SEMA3A, SHC4, NXF1, ZNF714, TRADD, SMAD9, NGFR, ATXN1, RNF152, HDAC5, ZNF30, RBPJ, MAML3, ZNF486, SOCS3, PHLPP1, ZNF614, PGAM5, CDKN1C, SEMA6B, RAP1GAP, CRH, NOG, PDGFA, SHC3, PIK3AP1, GLI3, TWIST2, ZNF433, FOXO6, APH1B, CRY1, SREBF1, THBS1, ZNF45, HMGA2, CDKN1B, LIPG, DUSP4, E2F3, MSX2, SRGAP2, HSPB1, ZNF684, ZNF10, ZNF254, IRS2, TBL1XR1, ZNF221, KRIT1, ETV4, LFNG, CEBPB, DUSP5, ZNF689, CCNE1, RASSF2, FZD7, PGF, DUSP10, MAF, MDM2, ZNF101, AFF1, TSC1, ID4, GPAT3, ACVR1, PPP1R3C, NRP1, ZNF420, GAS1, DAAM2, LPIN2, MARCKS, FZD1, RSPO2, ZFP37, RBAK, ETV1, ANK1, BAMBI, HLA-F, DUSP2, PDCD4, FOS, IFNGR2, DUSP16, ZNF510, PRICKLE2, ZNF577, PDGFRA, RUNX1, SLC7A5, SIX1, SNAI2, PML, ZNF180, WT1, CXCL12, CALM2, NCOR1, ZNF780A, ZNF425, WNT5A, DNMT3B, TAB2, ZBTB16, ZNF74, ZFP30, ZNF713, ZNF225, ZNF879, GNG11, ZNF107, CREB3L1, BCL2, GADD45A, FZD8, ZNF304, DUSP7, JAK2, TIAM1, ZNF468, SSTR2, SOX4, SRSF4, VEGFA, HBEGF, BMPR1A, MYC, ATP6V1E2, ZNF100, ZNF2, LAMA1, EPHB4, EIF2AK2, TGIF1, TCF7L2, ZNF85, BCL2L2, IFNAR2, ANGPT2, SLC27A3, ZNF470, ZNF607, ACSBG1, SRC, ZNF43, AKR1B10, TCF7L1, ZNF569, PER1, ZNF480, ZNF184, PIM1, FOSL1, NR4A1, ZNF615, ZFP90, EGR2, PIK3R1, FOSL2, CTBP2, TGFB2, MAP2K3, ZFP28, VASP, GREM1, SIRPA, ZSCAN32, PTEN, JARID2, BID, DDIT4, DGKH, ZNF813, HEY1, ZNF211, HES1, CCND2, NTN4, RXRA, TP53BP2, ZNF273, ZNF546, ZNF584, SOCS2, ETV5, ZNF620, PPARGC1B, ZEB2, CDKN2A, RGMB, BMI1, DLX5, ZNF737, ZNF91, ZNF227, ITGA5, LIMK1, ZNF224, ZNF790, PTCH1, MLLT3, ZNF234, TRAF6, ZNF527, LGR5, ZNF415, LAMA4, KCNK2, TGFBR2, ZNF540, PLK3, CCND1, FGF2, LIF, ZNF175, RPRM, OAS1, FRMD6, TBC1D4, ROR1, NFATC4, ZNF440, SGK1, NFKBIE, CFLAR, ZNF554, ZNF354C, ZNF432, RAP1B, SOST, KDR, ZNF155, CAMK1G, ZNF658, ID3, ZNF235, RASSF4, ISG15, PNPLA3, TGFBR1, RGS3, CREB5, SAV1, EPHA2, GLYCTK, ZNF805, BCL6, ZFP36L2, F2R, ZNF169, MEIS1, ZNF222, UNC5B, GRB10, ETS2, JAG1, BCL3, IKBKE, ZNF619, BMP6, ZNF17, YAP1, ZNF730, ZNF316, ZNF786, WWTR1, CSNK1E, TWIST1, DLL4, PDGFRB, LGR4, ZNF765, SMAD3, FLI1, TBL1X, SPRY2, ZNF383, KLF4, SMAD6, LRRC4C, ZNF845, MAPKAPK3, TEAD2, ARRB1, ACSL3, SRSF6, TBX3, ITGA2, RAPGEF6, LAMB1, ZNF567, DKK1, ZNF331, ZFP36L1, SEMA6A, ZNF836, MEF2C, SIPA1L2, EPHB3, ZNF585B, FZD4, LMO2, MAP3K1, MAPK8IP3, ZNF23, DGKG, ZNF529, CKS2, MAPK12, ZNF613, TFAP4, TNFRSF1A, ETS1, ZNF600, KRAS, ZNF230, GAS6, ZNF699, TGFB3, MIOS
Column: 41389_2021_357_MOESM8_ESM.xlsx-KEGG_Pathways_-_4hr-Genes_in_KEGG_Pathways_Enriched_at_4hr
Caption: We next investigated global transcriptional profiles of NCC-CDS-X**1**  Supplementary Table 1

Genes (352): ZNF615, BMPR1A, TAB2, TCF7L2, SSTR2, RAPGEF6, ZNF440, CDKN1C, TWIST2, ZNF107, ZNF155, PTEN, CREB3L1, ZSCAN32, BHLHE40, ZNF699, PTCH1, DKK1, PHLPP1, WT1, ETV1, TBC1D4, MEF2C, CDKN1B, ACSL3, ZNF234, CAMK1G, ZNF74, ZNF585B, MARCKS, DGKH, ZNF813, ZFP36L1, MAPK12, ZNF470, FRMD6, FZD8, MYC, MEIS1, ZNF689, IFNGR2, CFLAR, ZFP30, ZNF607, TRAF6, SAV1, BCL2L2, ZNF780A, ZNF224, GAS1, ZNF17, ACVR1, ZNF765, ID1, PDCD4, NGFR, ID4, DLL4, RASSF4, ZNF304, CCNE1, ZNF101, ZNF510, DUSP1, PRICKLE2, ZNF529, PGF, ZNF112, FOSL1, CDKN2A, AMOT, ITGA2, GNG11, JAK2, TBL1X, SIX1, PRKAG2, ZNF714, FOXP1, LFNG, ZNF169, FOXO6, ANK1, RAP1GAP, TGFBR2, REST, ZNF845, ZNF221, AKR1B10, TBX3, KRAS, NR4A1, SRGAP2, BMF, ETV4, ZNF211, LPIN2, TIAM1, ZBTB16, DUSP7, DUSP10, SGK1, TGFBR1, ZNF613, ZNF235, RBPJ, ZNF2, CCND1, RPRM, DDIT4, ZNF222, WNT5A, MIOS, UNC5B, E2F3, ETS1, ZNF420, ZNF45, ZFP90, ZNF790, FZD1, ZNF805, ZNF737, CRY1, LIMK1, SIPA1, SREBF1, RAP1B, TBL1XR1, NTN4, TNFRSF1A, GLYCTK, ID2, ZNF486, ZNF432, PIK3R1, CCND2, GPAT3, ETS2, ZNF684, DGKG, FZD4, ZNF30, DUSP4, SOX4, PIK3AP1, SEMA6A, PDGFA, ZNF324, FOS, CRH, IFNAR2, PLPP3, KLF4, KRIT1, ZNF331, FOSL2, LIFR, ZNF100, JAG1, ZNF433, SMAD7, YAP1, JARID2, SHC3, DLX5, CALM2, E2F5, GRB10, ZNF713, EPHB4, IKBKE, DUSP16, ZNF569, DUSP2, VEGFA, ID3, RASSF2, ZNF554, CREB5, ZNF836, NCOR1, LGR4, OAS1, DAAM2, ZNF43, EPHA2, ZNF85, LIPG, BMP2K, SIPA1L2, BCL2, ZFP28, ZNF730, PDGFRB, ZFP37, PPARGC1B, TGFB3, DNMT3B, BMI1, RXRA, SLC7A5, ZNF91, ZNF354C, F2R, ITGA5, NXF1, TSC1, ZNF175, RGS3, GLI3, ZNF879, GAB2, LAMA1, IRS2, ZEB2, VASP, ATXN1, SEMA6B, ZNF10, HMGA2, PLK3, RSPO2, RUNX1, ZNF316, ZNF23, FGF2, SLC27A3, KCNK2, THBS1, ZNF425, ZNF225, SRGAP1, ZNF571, SRSF6, ZNF383, CDC14A, ZNF619, AFF1, TGFB2, ZNF273, ZNF415, MAML3, FLI1, MLLT3, RGMB, HDAC5, SHC4, APH1B, ZNF180, LDLR, SMAD6, MDM2, MAP3K1, NFATC4, FZD7, ZNF600, LIF, SMAD3, TRADD, GADD45A, ARRB1, PGAM5, HSPB1, NOG, SEMA3A, BID, ZNF546, ZNF468, ZNF461, BCL3, ZNF177, EGR2, TWIST1, TEAD2, MAF, MAPKAPK3, ZNF227, NFKBIE, EIF2AK2, CXCL12, ZNF480, SRC, RNF152, SPRY2, ZNF658, EPHB3, ATP6V1E2, RBAK, BAMBI, TGIF1, SOST, ANGPT2, LRRC4C, ACSBG1, CEBPB, LAMA4, GREM1, PNPLA3, TCF7L1, PML, KDR, ZNF614, NRP1, ZNF230, BMP6, SOCS3, PDGFRA, TFAP4, ETV5, LGR5, ZNF620, LMO2, SIRPA, ZNF527, SMAD9, DUSP5, SOCS2, CTBP2, MAPK8IP3, SNAI2, PER2, NBL1, PIM1, WWTR1, ZNF567, ZNF184, HLA-F, MSX2, ZNF786, CKS2, BCL6, MAP2K3, ROR1, HEY1, PER1, HBEGF, ZNF254, ZNF540, HES1, DUSP6, GAS6, ISG15, TP53BP2, LAMB1, PPP1R3C, CXXC4, ZFP36L2, CSNK1E, ZNF577, SRSF4, ZNF584
Column: 41389_2021_357_MOESM8_ESM.xlsx-KEGG_Pathways_-_4hr-Unnamed_1
Caption: We next investigated global transcriptional profiles of NCC-CDS-X**1**  Supplementary Table 1

Genes (534): PRIM2, MCM3, NDUFV1, PDGFA, MYC, PSMD13, ZNF813, ZNF585A, MRPS12, NXF1, IRAK1, RPL36, RPRM, CDKN2D, EPHA2, DUT, CDO1, TUBB6, TUBB4B, ETS1, ZNF783, ZNF175, TYMP, HDAC1, PHGDH, RRM2, ZNF227, TP53, FEN1, ZNF285, NME2, MRPL3, TNC, EXO1, CBS, MCM4, SOS1, ATP5PD, IGF2, RPS26, ZEB1, ZNF211, LAMA4, POLD2, NEFL, FGF2, DCTPP1, ACY1, MAP2K3, RPS19, IRAK4, SERPINE1, MCM7, ITGA9, RASSF1, ERBB3, NEU1, FN1, RPL26, ZNF552, CCNE1, AMD1, EIF2S1, NDUFS6, RAB33B, ZFP14, TKT, DVL2, ZNF563, CHEK2, TRAP1, TSC2, ZNF567, BUB1B, PFKL, FAU, ZNF548, RPL35, TYMS, POLD4, ISG15, AKT2, SRSF5, DNMT1, CALM2, ZNF875, ACTB, ATP5F1D, UCK2, MRPL21, ZNF334, PSMB3, RPS29, ORC6, COL9A1, TPI1, NEIL3, OAS1, ZNF404, H2BC21, FGF1, CCND1, ZNF671, MRPL12, IGFBP3, ETV5, CYCS, ZNF19, ITGA10, RPL27A, PIK3CA, ENO1, PGK1, PLCD4, ZNF45, STAT5B, ZNF571, ZNF471, PGAM1, GTPBP4, TCF7L1, POLD1, NUP62, RB1, MTHFD2L, ALYREF, MRPS17, ZNF234, ASS1, FDPS, MSX2, ATG4C, RPL9, ZNF546, ATP5PO, TUBB4A, SGK1, ASNS, ZNF658, RFC3, TAP1, ANGPT1, ANAPC11, ZNF780A, RPS15, BCL2, LDHB, E2F2, MUTYH, CDC25A, SLC1A2, TGFB3, RNASEH2A, THBS1, LIG3, SLC17A5, VDAC1, RPS12, APEX2, PARP1, ZNF600, ALDH6A1, POLE4, POLE, GNS, NR4A1, RRAGD, EP300, MAN2B1, TNR, TLN2, PPIF, ZNF641, BCAT1, ZNF510, MRPL18, NOP56, ZNF221, ADCY6, STAT2, DKC1, E2F1, FUCA1, RPP25, TCF7, SYNJ1, AP1G1, TBK1, ZNF613, MRPL23, ZNF433, RPP40, SRC, PIK3R4, NXT1, H4C15, MDM2, DTYMK, SORT1, RPS14, RPL13A, RPL22L1, GPR37, ZFP37, UPP1, CTSK, SEC13, CYC1, MCM2, DUSP1, ATF4, MRPL11, COX8A, MRPS16, PCNA, ZNF226, ZNF610, CD44, ZNF331, RPL10A, FBL, TUBA1C, PSMA7, GNL3, GALC, ULK2, ZNF383, ANGPT2, SIRT1, POLE3, IDS, TRAF6, NDUFAB1, ESPL1, CREB3L4, CDKN2B, ZNF846, ETS2, H2BC5, RPL17, UBA52, RPS21, MAPK12, NDUFA11, RPS5, DTX3L, FRAS1, DHFR, ADGRB1, EIF6, COL9A3, PSEN1, ATP6V0A1, ZNF737, E2F3, TSPO, MCM5, ZNF155, RFC2, RPL8, THBS2, ZNF257, CTSO, STING1, ZNF112, CTSV, RPL22, RPL26L1, GLUL, CREBBP, ZNF248, RBX1, HSPA5, CCNE2, GCLM, TGFB2, PLAT, CDC20, CALR, ZFP90, POLD3, RPS10, MDH2, HSP90AB1, NFKB1, IKBKE, AHCY, LRRK2, MRPL15, PYCR1, RPL36A, LDHA, ZNF10, CDK4, TIRAP, POLA2, FIG4, PRKAB1, ATG7, NTHL1, NFKBIB, PLCD3, GNAI1, ZNF780B, CDKN1C, PIK3C2A, POP7, POLA1, ENO3, MAD2L1, COL1A1, ZNF528, ITPKB, CCND2, MAML1, MMP2, COL2A1, TSC1, PYCR3, ATG13, RPL21, JAK3, ATG2B, EMG1, ITGA1, ZNF253, PRKACB, NME4, ZNF836, AP1G2, SUPT20H, RUBCN, NEIL2, CREB1, MRAS, TK1, SIVA1, BUB3, PGF, ZNF222, ORC1, XBP1, PPP2R2B, NME1, ARG2, RAE1, RPL24, COX4I1, UQCR11, ZNF782, RPSA, RPS13, KIF5C, ZNF790, MTHFD1L, FOSL1, NUMB, ZNF230, RPL34, IDH2, PSAT1, NGFR, SRM, PSMA3, MRPL27, SCARB2, PIKFYVE, VDAC2, CDKN1B, H4C14, RPLP2, RPS6, AP4E1, H4C8, LOC102724560, TXN, ZNF440, MANBA, RRP7A, TRPV4, ZNF33B, PKMYT1, RPL18A, ZNF558, FOXO1, HLA-F, PFN1, STX17, ATP5F1E, UNG, ZNF879, NDUFB7, RPL7A, ZNF177, RPS28, CREB5, TPP1, DDIT4, MRPL17, MRPL20, MRPL24, RFNG, IFNAR2, MRPL4, INPP4A, BID, MCM6, HMMR, NUP107, ZNF713, AFG2A, PIK3CB, STEAP3, CHCHD10, TFDP1, HRAS, ATP5MC1, CCND3, RPL18, POLK, ITGA5, ZNF853, UQCRQ, ZNF189, CDK1, NUP35, UTP4, SSBP1, ZNF615, NFKBIA, PDGFRB, SLC25A6, CDC7, ZNF585B, KAT2B, SHMT2, RPL4, ZNF461, TUBA1B, LAMA1, CIRSR, NOP58, ATG101, RFC4, RPS3A, ZNF254, CDC45, NHP2, NRP1, MAPK11, H2BC4, H2BC6, UTP14A, ZNF235, TCOF1, PIK3AP1, PWP2, CDC6, ZNF577, COX6C, GNB3, ATIC, RPS27A, SOS2, UTP18, RPS24, GAPDH, UTP15, MPST, H2BC8, NCSTN, COL4A1, APH1B, OAS2, MYBL2, ZNF529, HGSNAT, MTMR3, TUBB3, ZFYVE1, EIF4E, ATP5F1C, ZNF224, CREB3L1, NFATC4, SRSF7, SP100, CD82, RANBP1, MRPL14, RPS7, PDGFB, HBEGF, TOMM40, TUBA1A, CTPS1, KDR, RCL1, FUS, PIP5K1A, ZNF559-ZNF177, IL7R, DAXX, RPS23, RPS16, ZNF282, TUBB, ATG14, BRAF, RAN, MRPS2, DHODH, COX5A, ZNF169, GNL2, VEGFA, MTHFD2, RB1CC1, RPL13, WDR43, RNASEL, B2M, ZNF540, RIGI, SLC2A1, SRSF3, RASA2, DNMT3B, ZNF225, MAD2L2, IMP4, MTHFD1, RPS17, EIF4EBP1
Column: 41389_2021_357_MOESM8_ESM.xlsx-KEGG_Pathways_-_24hr-Genes_in_KEGG_Pathways_Enriched_at_24hr
Caption: We next investigated global transcriptional profiles of NCC-CDS-X**1**  Supplementary Table 1

Genes (533): DNMT1, MDM2, THBS2, ARG2, RPS7, RB1CC1, ZNF253, SOS1, MRPL12, ZNF10, MRPL20, E2F1, CCNE2, CREB1, ENO3, MYC, RPSA, CD82, ENO1, SHMT2, HLA-F, ZFP14, MTHFD1, AMD1, TGFB3, RPS24, BID, EIF4E, GNL3, XBP1, MRPL11, RPP25, HSP90AB1, PARP1, RPL34, PLAT, TYMS, NRP1, ATP5F1D, ZNF222, ZNF433, ZNF461, MRPS12, ATP5PD, RPL26L1, NDUFA11, TRAP1, LIG3, RUBCN, CDC6, UCK2, ZNF585A, GALC, CREBBP, CHCHD10, TRPV4, PSMA3, POLD1, VEGFA, POLK, ZNF404, COX6C, PSMD13, PYCR3, CALR, PCNA, FDPS, DVL2, LAMA4, ATIC, ZNF548, OAS2, CDC20, KDR, ZNF713, PPIF, NUP107, CD44, DHODH, ZNF546, AFG2A, NME4, PRIM2, DAXX, PGK1, PKMYT1, CDC7, CDC45, HSPA5, SRM, H2BC4, EXO1, ZNF227, ATP5F1C, CREB5, EP300, ATG2B, FGF2, MAN2B1, RAN, ZNF440, ZFP90, POP7, ADGRB1, ZNF334, MRPL18, NFKBIA, APEX2, ZNF211, MAD2L1, H4C15, MCM7, MDH2, POLD4, ATG4C, MRPL4, RPL22L1, RPRM, CTPS1, EPHA2, PGF, ZNF230, CREB3L1, ZNF780B, UPP1, ERBB3, NDUFV1, ZNF226, PRKACB, RPL4, SRSF5, RPS17, PFN1, ZNF383, RPS23, CCND1, JAK3, NR4A1, ZNF189, RIGI, TNC, RASSF1, RPLP2, CHEK2, ISG15, RPL18A, ITPKB, TFDP1, MSX2, ZNF875, RFC2, NEIL3, OAS1, CCNE1, ADCY6, FAU, DNMT3B, RRM2, SUPT20H, BUB1B, DCTPP1, RPP40, HGSNAT, UTP18, HRAS, GCLM, EIF4EBP1, IDS, ZFP37, MTHFD2L, ZEB1, AHCY, CDO1, CDKN1B, FGF1, ZNF540, SGK1, RNASEL, FEN1, RFC3, FRAS1, TUBB6, ZNF585B, ZNF610, MCM6, DUSP1, RPL8, SCARB2, ZNF528, CDK4, PIK3CA, BCAT1, GNB3, ZNF567, H4C14, PSMB3, PGAM1, AP1G1, PLCD4, IMP4, MRPL23, TUBB3, PWP2, GNS, EIF2S1, RPL21, ANAPC11, TXN, RPS5, UTP14A, RPS10, RAB33B, ZNF559-ZNF177, ETV5, GNAI1, RBX1, TGFB2, BCL2, UQCRQ, H2BC21, ITGA9, DKC1, ZNF658, UTP15, POLD3, TK1, TUBB4A, IGFBP3, RASA2, TSPO, POLA1, RPS27A, UQCR11, PYCR1, ZNF254, AKT2, WDR43, NXT1, GTPBP4, TP53, TYMP, POLE, NTHL1, RPL36, RFNG, IGF2, MAD2L2, LAMA1, VDAC2, H4C8, PIK3CB, MANBA, NEFL, COX4I1, MTHFD1L, TUBB, MAML1, CDKN2D, PLCD3, TPP1, ORC6, ESPL1, CTSK, RCL1, ZNF19, RPS6, ALDH6A1, ZNF879, ZNF558, RPS13, COL4A1, B2M, CIRSR, ZNF169, EMG1, ACY1, GNL2, HBEGF, RPL22, SERPINE1, ZNF577, TCF7L1, TUBA1A, ASS1, MRPL3, STAT2, NDUFS6, DTX3L, ZNF836, RPL9, ZNF248, PIK3C2A, CDC25A, SLC2A1, POLD2, E2F3, TCOF1, PHGDH, STEAP3, MMP2, MUTYH, RPL18, CDKN1C, H2BC5, MRPS2, SOS2, RPS12, TRAF6, NDUFAB1, TKT, TOMM40, SRSF3, FOXO1, CTSO, IDH2, MRAS, FUCA1, GAPDH, CYCS, LDHA, ZNF221, NEIL2, RFC4, NOP58, POLE4, ZNF671, ZNF235, ALYREF, CDKN2B, RB1, MRPS16, KIF5C, ZNF175, UNG, PSEN1, SIVA1, MCM3, INPP4A, GPR37, CBS, COX5A, ZNF285, IRAK4, MTMR3, CDK1, RPS29, STING1, IL7R, ZNF33B, PDGFA, COX8A, ZNF615, AP1G2, SIRT1, ANGPT1, RPL10A, ZNF613, TLN2, NEU1, BRAF, VDAC1, SP100, SLC17A5, ZNF177, TUBB4B, FOSL1, POLA2, ZNF600, MCM2, TPI1, DDIT4, ZNF563, IRAK1, ULK2, ZNF853, RPS21, COL9A3, DHFR, RPL35, RANBP1, SRC, MRPL14, TCF7, ZNF112, ATP6V0A1, ZNF641, ZNF331, STAT5B, PRKAB1, NFKBIB, ATP5MC1, PSMA7, ATP5PO, SSBP1, APH1B, MRPL24, CCND3, ZNF529, ZNF510, RRP7A, H2BC6, PDGFB, ATG7, PIP5K1A, MYBL2, TSC2, RPL13, RPL26, NME2, CCND2, STX17, ATP5F1E, MPST, ZNF224, H2BC8, ZNF783, TUBA1B, RAE1, COL2A1, UBA52, ZNF225, NME1, NUMB, HDAC1, RPS14, MRPL21, COL9A1, PDGFRB, THBS1, DTYMK, ITGA1, GLUL, HMMR, ITGA10, RPL27A, EIF6, LRRK2, MAPK11, FIG4, E2F2, FUS, SRSF7, AP4E1, RNASEH2A, IKBKE, RPS28, ZNF813, NCSTN, ITGA5, TIRAP, TSC1, RPS19, RPL13A, NOP56, ZNF282, NUP62, CALM2, RPS15, ASNS, CTSV, RPL24, ZNF234, FN1, MAPK12, ZNF846, ETS1, PFKL, POLE3, MCM4, FBL, ATG13, PIKFYVE, LDHB, SEC13, RPL17, COL1A1, ETS2, TAP1, ZNF780A, RPL7A, SLC25A6, ZNF471, ZNF782, ORC1, NFATC4, TUBA1C, KAT2B, CREB3L4, ZNF552, NDUFB7, RRAGD, MRPL15, PSAT1, ZFYVE1, ZNF790, DUT, IFNAR2, NUP35, PPP2R2B, RPS16, ZNF45, RPL36A, NXF1, MRPL17, MRPL27, ACTB, PIK3AP1, ATF4, PIK3R4, TBK1, SLC1A2, ATG101, NFKB1, BUB3, TNR, MTHFD2, ZNF737, MRPS17, SYNJ1, RPS26, MAP2K3, MCM5, NHP2, ZNF571, ANGPT2, SORT1, CYC1, ZNF257, UTP4, ATG14, RPS3A, NGFR, ZNF155
Column: 41389_2021_357_MOESM8_ESM.xlsx-KEGG_Pathways_-_24hr-Unnamed_1
Caption: We next investigated global transcriptional profiles of NCC-CDS-X**1**  Supplementary Table 1

Paper: PMC8511258
